Source: Rummagene, which extracts columns of genes from supplementary tables. Genes are given as human symbols even where the study used another organism, and not in the table's order.

Genes (5): CTLA4 IL6 IL2 TNF CD4
Column: 10238_2024_Article_1295.nxml-Table_1-Display_name

Paper: PMC10858823
